Paper: PMC8530868
Source: Rummagene, which extracts columns of genes from supplementary tables. Genes are given as human symbols even where the study used another organism, and not in the table's order.

Column: v1.xml-TABLE_1-Gene
Genes (21): RAPGEF2, PRKACA, LATS2, ACTA2, COL1A1, RAP1B, CCN2, STK4, RAPGEF6, SERPINE1, RAP2B, RAPGEF4, RAP2A, RAP2C, FN1, RAPGEF3, TNIK, MAP4K4, LATS1, RAP1A, STK3

Column: v1.xml-TABLE_2-siRNA
Genes (8): RAP2B, RAP1B, RAPGEF4, PRKACA, RAPGEF3, LAT2, RAP2A, RAP1A

Column: v1.xml-TABLE_2-siRNA_1
Genes (8): MINK1, MAP4K4, RAPGEF6, STK4, TNIK, RAP2C, STK3, RAPGEF2
